Paper: PMC8149633
Gene lists read by software from the paper's tables and supplementary files (Rummagene). Names were converted to human gene symbols, whatever the organism studied; row order is not kept.

Column: 41419_2021_3823_MOESM13_ESM.xlsx-all_sample-Gene
Caption: with gentle rotation. Immunoprecipitates were then collected by centrifugation at 14000 × g for **3**  supplemental table 3
Genes (204): PSMA7, HSP90AB1, FAP, PSMA8, RPL18, DSC3, HSPA5, MYO15B, HAL, RPL10A, KRT8, VCP, RPS27A, TKT, CTSD, KRT6A, LOC100653049, LYZ, TADA2B, TUBB4B, ALDOA, DSC1, PCNA, FLNA, CALR, KRT32, RPS8, RPS13, GGCT, HBB, HNRNPH1, KRT75, RACK1, PSMB5, H4C13, KRT1, ANXA2, YBX1, KRT9, RPS3, FASTKD1, KRT7, IGL, KRT33A, DSP, PRSS2, LDHA, CASP14, POF1B, IGK, KRT77, EEF1G, H1-3, KRT82, RPL7, DDX5, KRT14, KRT33B, PIP, JCHAIN, RPL13, HSP90AA1, ENO1, HBA2, KRT84, PSMB6, CANX, GM2A, CBR3, MYH9, RAC1, RPS11, YWHAZ, TXN, CSTB, SERPINA12, A2ML1, YBX3, CCT8, PHB1, KRT20, DCD, FGD4, RPSA, EEF2, CALML5, RPL7A, CCT2, PKP1, PLEC, ARG1, KRT36, PHB2, PAICS, RPS5, KRT17, PSMA6, GPI, DCDC1, FASN, RPS4X, ATP5F1A, SERPINB12, SLC25A5, APOD, S100A7, P4HB, PKM, CBR1, RPL15, EEF1D, HNRNPA3, KRT6C, HNRNPM, HNRNPK, RPS3A, RPL24, KRT19, PRDX2, KRT16, TGM3, RPS9, CAT, TRIM27, DSG1, SFN, HSP90B1, PGK1, KRT2, TUBA1C, CLTC, KRT78, PRSS3, CSF2RB, LTF, KRT81, FLG2, BLMH, CCT6A, CCDC6, CAD, AHCY, KRT10, GAPDH, ANXA1, FABP5, LDHB, DNAH2, LCN1, KRT35, UGDH, RPL17-C18orf32, FLG, RPS25, KRT83, RPS20, RPL11, PDIA3, TUBB, CPA4, RPL19, KRT74, TUFM, GSTP1, NCCRP1, ALOX12B, PSMD3, EIF4A3, KRT31, KRT6B, SERPINB3, RPS18, NUCLEOLIN, HSPD1, HSPA8, KRT5, HRNR, EFCAB5, KRT13, RPL8, TPI1, SRSF1, ATP5F1B, GOLGA6L7, KRT23, KPRP, CSTA, POTEJ, KRT4, KRT80, TRIM21, JUP, PRDX6, SCGB1D2, DNAH12, S100A8, CUL3, KRT3, ACTB, PSMA1, G3BP1, HSPB1, RPL3, KRT85
